Paper: PMC12423300
Source: Rummagene, which extracts columns of genes from supplementary tables. Genes are given as human symbols even where the study used another organism, and not in the table's order.

Column: 44321_2025_278_MOESM9_ESM.xlsx-Sheet1-Table_EV8_Primer_sequences_for_qRT-PCR_and_ChIP_used_in_this_study_and_the_specific_sequences_of_the_promoter_fragments_for_Luciferase_reporter_assay
Genes (9): ACTB, CAD, CCN2, DHODH, GAPDH, KRAS, UMPS, UPP1, YAP1

Column: 44321_2025_278_MOESM21_ESM.xlsx-Sheet1-Dataset_EV10_Differentially_expressed_genes_DEGs_in_sgNF2-1_vs_sgCtrl_group
Genes (1097): AAR2, AARS1, ABCA3, ABCF2, ABHD8, ACTL10, ACTMAP, ADAMTS1, ADCK1, ADCY3, ADCY7, ADM2, ADORA2B, ADPRM, ADRB2, AEN, AFF3, AFMID, AHCY, AHR, AIF1L, AIG1, AIMP2, AJAP1, AJUBA, AKAP1, AKAP12, AKNA, ALDH1B1, ALG1L2, ALOX5AP, ALPK2, AMIGO1, ANGEL1, ANGPT4, ANK2, ANKRD1, ANKRD13B, ANKRD16, ANKRD29, ANKRD30B, ANKRD33B, ANKS6, ANXA3, AOX1, APBA2, APBA3, ARHGAP26, ARHGAP28, ARHGAP29, ARHGAP39, ARHGEF16, ARHGEF18, ARHGEF2, ARHGEF28, ARHGEF4, ARID3B, ARL4D, ARMC6, ARNT2, ARSG, ASNSD1, ASPNAT, ATF3, ATF4, ATIC, AUP1, AXIN1, AXL, B3GALT9, BAMBI, BATF3, BBC3, BCAM, BCAT2, BCL2, BCL2L1, BCS1L, BDNF, BEGAIN, BEND3, BEND7, BEST1, BEX2, BEX4, BGN, BLTP3A, BNC1, BNIP1, BOK, BOP1, BRD4, BRSK1, BTG1, BYSL, C11orf68, C15orf61, C17orf67, C1QTNF1, C1orf115, C2orf42, C3orf52, C3orf80, C7orf57, CAD, CAMK1, CAMK2N1, CAPG, CARM1, CARS1, CASC3, CBS, CC2D2A, CCDC112, CCDC122, CCDC169, CCDC86, CCDC97, CCN2, CCNB1IP1, CCZ1B, CD177, CD22, CD55, CD9, CDC34, CDC42EP1, CDC42EP3, CDH4, CDIN1, CDK17, CDK6, CDK7, CEBPA, CEBPG, CELF2, CENPV, CEP83, CERCAM, CERS4, CFAP157, CFAP251, CFAP263, CFAP54, CGREF1, CGRRF1, CHAC1, CHAC2, CHAT, CHCHD4, CHML, CHST10, CIB2, CIBAR1, CILP2, CITED4, CLBA1, CLCN4, CLDN11, CLTCL1, CLUH, CMSS1, CMTM7, CNKSR1, CNKSR3, CNNM4, CNST, COA8, COBL, COL13A1, COL8A1, COLGALT2, COQ8A, COX10, COX19, CPNE7, CPZ, CRCP, CREB5, CRY1, CRYBG2, CSF2RA, CSK, CSKMT, CSNK2A3, CTPS2, CTU1, CTU2, CYFIP2, CYRIA, CYTH3, DACT3, DAPK1, DAPK2, DBN1, DBNDD1, DDIT3, DDIT4L, DDX10, DDX27, DDX28, DDX31, DDX51, DDX56, DENND1A, DENND2A, DGAT2, DGKA, DGKQ, DHODH, DHRS11, DHX33, DHX34, DHX37, DIAPH2, DIPK1B, DIS3L, DKC1, DKK1, DLC1, DLGAP4, DMBT1, DMTN, DNAH14, DNASE1L2, DOP1B, DPH1, DPH2, DPH5, DPH6, DPY19L2, DSP, DTD1, DTD2, DTX3, DUS3L, DUS4L, DUSP1, DUSP10, DUSP14, DUSP2, DUSP5, DVL2, DYRK3, DYSF, E2F5, ECHDC3, ECI1, ECM2, EDA2R, EEF1B2, EEF1E1, EEF2, EEF2KMT, EEFSEC, EFNA1, EFNB1, EGFLAM, EHD4, EIF1, EIF2S3B, EIF3CL, EIF3D, EIF4EBP1, ELAC1, ELL2, ELOVL2, ELOVL7, EMILIN2, ENTR1, EPB41L4B, ERAL1, ERBB2, ERCC2, ERFE, ERN1, ESPNL, ESRP2, ETS2, ETV4, EVA1A, EVC2, EXOC3, EXOSC5, EXPH5, EZR, F3, F8A3, FA2H, FABP5, FAHD2B, FAM167A, FAM169A, FAM216A, FAM220A, FAM241A, FAM241B, FAM24B, FAM53A, FAM86B1, FAM89A, FARP1, FARSA, FBL, FBN2, FBXL5, FBXO17, FBXO25, FBXO31, FBXO39, FCGRT, FCMR, FHL2, FHOD3, FJX1, FLAD1, FLNB, FN3K, FOSL1, FOXC1, FRMD5, FRMD6, FRY, FSD1, FSTL3, FUT1, FUZ, FYN, G0S2, GAB2, GABPB1, GADD45A, GADD45B, GAL, GAREM2, GARNL3, GART, GBX2, GDF15, GDF6, GDNF, GEM, GFRA1, GGACT, GIT1, GLIS2, GLP2R, GNAI1, GNB1L, GOT1, GOT2, GPATCH4, GPHRA, GPR160, GPR63, GPRC5A, GPRC5B, GPSM1, GPT2, GRAMD1A, GRB10, GREB1L, GRPEL2, GRWD1, GTF2IRD1, GTPBP2, GUCY1A2, H2AC25, HAX1, HDAC11, HES1, HES4, HES6, HGH1, HGS, HIP1R, HKDC1, HMGA1, HOXB9, HRK, HS1BP3, HSBP1L1, HSD17B8, HSF2BP, HSH2D, HSPA9, HSPBAP1, HSPBP1, HTRA2, IARS1, IBA57, ICA1, IDNK, IFRD1, IFRD2, IFT46, IFT56, IL18, IL1B, IL20RB, IL24, IL32, IL6, IMMP2L, IMP4, IMPDH2, INF2, INHBA, INHBE, INPP1, INPP4B, INPP5B, INSYN2B, INTS15, INTS9, IQSEC1, IRAK1BP1, IRF1, IRF5, IRS2, ISM1, ITPK1, ITPKA, ITPR3, JAG2, JDP2, JHY, JMJD4, JMY, KCNG1, KCNJ11, KCNK15, KCNQ3, KCNQ5, KCNU1, KDM7A, KHDRBS3, KIAA1549, KIAA1614, KIF17, KIF21B, KIF26B, KIFC3, KIRREL3, KLF11, KLF15, KLF16, KLF2, KLF4, KLF6, KLHDC7B, KLHL18, KLHL21, KLHL23, KLHL35, KPRP, KPTN, KRABD3, KRI1, KRT34, KRT7, KRT80, KXD1, L1CAM, L3MBTL4, LACTB2, LAMC2, LAMP3, LARP1B, LARP6, LCE1F, LDLRAD3, LENG9, LETM2, LHFPL4, LIAS, LIF, LIG3, LMTK1, LONP1, LRATD2, LRFN1, LRRC49, LRRC4C, LRRC75B, LRWD1, LSM2, LSR, LTBP1, LURAP1L, LYAR, LYL1, LYPLA1, LYRM1, LZTFL1, MACROD1, MAD1L1, MAFF, MAGEA3, MAGEA6, MAGEC2, MAK16, MAML3, MAP1LC3B, MAP1LC3B2, MAP3K21, MAPKAPK3, MARVELD2, MATN2, MBLAC2, MCAM, MECR, MED10, MED12, MEDAG, METAP1D, METTL27, MGLL, MICALL1, MID1IP1, MIEN1, MIF4GD, MIMS1, MIOS, MISP, MITF, MKNK2, MKRN3, MLST8, MME, MMP24, MOCOS, MOCS1, MOK, MON1A, MORC4, MPHOSPH6, MPP2, MPST, MRM1, MRM3, MRPL10, MRPL12, MRPL15, MRPL30, MRPL4, MRPL58, MRPS17, MRPS18A, MRPS2, MRPS30, MRPS31, MRTO4, MSLN, MSTN, MT-CYB, MT-ND2, MTHFD1L, MTHFD2, MTSS2, MTURN, MTUS1, MUS81, MVB12B, MXD1, MYBBP1A, MYC, MYEF2, MYLK, MYRF, NAF1, NARS2, NAT9, NCK2, NDUFAF2, NECAB2, NEDD4L, NEGR1, NEK3, NELFA, NELFE, NEU3, NEURL1, NFIL3, NFKB2, NFKBIL1, NGF, NHS, NIBAN1, NIFK, NLE1, NLN, NLRP10, NOA1, NOB1, NOC3L, NOC4L, NOCT, NOL6, NOL8, NOP14, NOP16, NOP56, NOP58, NOXA1, NPIPA1, NPIPA5, NPIPA7, NPM3, NPPB, NR2C2AP, NRARP, NSMAF, NSMF, NSUN5, NT5C3B, NT5M, NTN4, NTNG1, NUAK2, NUDT18, NUFIP1, NUP210, NUPR1, NVL, NXPH2, NXT1, OCLN, ODC1, OOEP, OPLAH, OR2W3, ORC5, OTUD6B, OXTR, P2RX7, PABPC1, PACSIN3, PAK1IP1, PAPPA2, PAQR7, PARD3B, PARD6A, PARS2, PARVB, PAWR, PCDH1, PCDH17, PCK2, PCSK6, PCSK9, PDCD11, PDCD1LG2, PDCD2L, PDE1C, PDE2A, PDE4D, PDE4DIP, PDE9A, PDP1, PDRG1, PEAR1, PECR, PELP1, PEX11G, PFDN2, PGAP2, PHGDH, PHLDB2, PHLPP1, PIEZO2, PIK3CD, PISD, PITX1, PKIG, PKN1, PKN3, PKP2, PKP4, PLCB4, PLCG2, PLD6, PLEKHA7, PLEKHJ1, PLEKHN1, PLK3, PLP2, PM20D2, PMM2, PMS2, PNMA6A, PNO1, POGK, POLB, POLD2, POLR1B, POLR1E, POLR1G, POLR3C, POLR3E, POLR3G, PPCDC, PPM1H, PPM1M, PPP1R13L, PPP1R15A, PPP1R18, PPP1R3B, PPP1R9A, PRAG1, PRELID3A, PRKAA2, PRKAB1, PRKAR1B, PRKCE, PRKX, PRMT3, PRMT5, PROCR, PROSER1, PROSER2, PRPF19, PRR5, PRTG, PRUNE2, PRXL2A, PSAT1, PSEN2, PSG2, PSG5, PSG6, PSG7, PSG9, PSMG4, PSPH, PSTK, PTDSS2, PTER, PTP4A3, PTPDC1, PTPRF, PTPRH, PTX3, PUS1, PUS7, PVR, PWP2, PWWP2B, PXDC1, PXK, PXYLP1, PYCR1, PYGB, QNG1, R3HCC1, RAB11FIP1, RAB11FIP4, RAB32, RAB3IL1, RABEPK, RACK1, RALGPS2, RANGAP1, RAP1GAP2, RASAL1, RASD1, RASD2, RASEF, RBCK1, RBM38, RBMS2, RCL1, REEP2, RELA, RELB, RELN, REPS1, RFLNB, RFX2, RGS20, RGS7, RHBDD1, RHOB, RHPN2, RILPL1, RIN1, RIOK1, RIOX2, RIPK2, RLIG1, RNASEH2B, RND3, RNF144B, RNF180, RNF187, RNF19B, RNF41, RNF44, ROBO3, ROBO4, RPF2, RPH3AL, RPL10, RPL10A, RPL12, RPL13, RPL18A, RPL22L1, RPL3, RPL39L, RPP25L, RPS15A, RPS5, RPS6KA2, RPUSD3, RPUSD4, RRP1, RRP12, RRP15, RRP1B, RRP9, RRS1, RSL1D1, RSL24D1, RTL8A, RUVBL1, RUVBL2, SACK1A, SACK1G, SCCPDH, SCML2, SCN5A, SCN8A, SCN9A, SCRIB, SDHAF3, SEMA4D, SEMA7A, SESN2, SETD6, SEZ6L2, SFN, SFXN4, SGF29, SGPL1, SGTA, SGTB, SH2D3A, SH2D4A, SH2D5, SH3BP4, SH3RF1, SH3RF3, SHANK3, SHC2, SHMT2, SIAH1, SIGMAR1, SIK1, SIM2, SINHCAF, SIPA1L3, SIRAL2, SLC12A7, SLC16A9, SLC18A3, SLC19A1, SLC1A4, SLC1A5, SLC22A5, SLC25A15, SLC25A19, SLC25A26, SLC25A6, SLC27A2, SLC27A4, SLC35F2, SLC35F3, SLC35F6, SLC3A2, SLC43A1, SLC4A3, SLC5A6, SLC6A9, SLC7A1, SLC7A5, SLC9B2, SLFN5, SLITRK5, SLX9, SMAGP, SMG5, SMIM19, SMKR1, SMOX, SMURF2, SMYD3, SMYD5, SNAI2, SNX18, SNX24, SNX8, SOCS2, SORD, SORT1, SOX15, SPDYE3, SPHK1, SPINT2, SPIRE1, SPNS2, SPNS3, SPOCD1, SPRY4, SPRYD3, SPTBN2, SPX, ST6GAL1, STAT5A, STAT5B, STC2, STK24, STK32C, STRBP, STX11, SUGCT, SUPV3L1, SURF2, SYBU, SYNE1, SYNE3, SYNGR1, SYNGR3, SYT1, SYT7, TADA2A, TAF4B, TAF9, TAMM41, TANGO6, TARS1, TBC1D4, TBC1D8, TBL3, TCEA1, TCOF1, TDRKH, TDRP, TERT, TESMIN, TEX10, TFAP4, TFB1M, TFCP2L1, TGFB1I1, TGIF2, THAP1, THAP4, THBD, THEM4, THOC5, THOP1, THSD4, THUMPD2, TIE1, TIFA, TIMM22, TIMM44, TIMM50, TIMM9, TLCD1, TLN2, TMC6, TMEM130, TMEM150A, TMEM154, TMEM178B, TMEM200C, TMEM25, TMEM255B, TMEM267, TMEM268, TMEM97, TNFRSF21, TNFSF18, TNFSF8, TNIP2, TNS4, TOM1L1, TOMM34, TOP1MT, TOX, TOX2, TPD52, TPRN, TRAP1, TRIB3, TRIM25, TRIM35, TRIM58, TRMT1, TRMT5, TRMT61A, TRPC4, TSC22D3, TSEN15, TSEN2, TSNARE1, TSPAN33, TSSK6, TTC27, TTC39B, TTC7B, TTLL12, TTPAL, TTYH2, TUBE1, TUFM, TUFT1, TWNK, TXLNG, TXNL4B, TXNRD2, TYW2, UAP1, UBALD1, UBALD2, UBIAD1, UCK2, UFSP1, UPP1, UQCC3, USP31, USP36, UTP14A, UTP15, UTP25, UTP4, VAC14, VARS1, VGF, VIPAS39, VPS37B, VPS37C, VPS72, WARS1, WDR17, WDR35, WDR36, WDR4, WDR43, WDR5, WDR74, WWC1, WWC3, WWP2, XAB2, XPO5, XPO6, XRRA1, YARS1, YDJC, ZBED11, ZBED3, ZC3H3, ZC3H8, ZDHHC9, ZFHX4, ZFP41, ZFP69, ZHX2, ZNF185, ZNF202, ZNF213, ZNF232, ZNF280B, ZNF280C, ZNF282, ZNF300, ZNF33B, ZNF354A, ZNF496, ZNF581, ZNF598, ZNF696, ZNF697, ZNF74, ZNF768, ZNF773, ZNF777, ZNF787, ZNF853, ZNG1A, ZP3, ZPR1, ZSCAN12, ZYX

Column: 44321_2025_278_MOESM22_ESM.xlsx-Sheet1-Dataset_EV11_Differentially_expressed_proteins_DEPs_in_sgNF2-1_vs_sgCtrl_group
Genes (258): AASS, ACADSB, ADGRG6, ALG8, ANXA3, ARHGDIB, ARHGEF2, ASDURF, ASNS, ATP8B1, AXL, BASP1, BCAS2, BCAT2, BCS1L, BMS1, BOP1, BRIX1, C11orf68, CAD, CAPG, CARS2, CAVIN2, CBS, CC2D1A, CDK6, CEMIP2, CHD1L, CHD2, CHTOP, CIRBP, CLDN11, CMC2, COXFA4, CUL4B, CYCS, DAP3, DCTPP1, DDR2, DDX10, DDX24, DDX27, DDX56, DDX60L, DHODH, DHX37, DIAPH3, DNAAF5, DNAJC11, DPH1, EBNA1BP2, EEF1E1, EHD4, EIF4E, EIF4E2, EPG5, F3, FARS2, GALNT7, GARS1, GFM2, GLUL, GNL3, GTF2F2, GTPBP10, H1-10, HDHD5, HEATR1, HGS, HMGA1, IDI1, IL18, IMP3, IPO5, ITPA, KCTD4, KLHDC4, LARP4B, LBR, LIMA1, LIPA, LMO7, LUC7L2, LYAR, MACROD1, MAGOHB, MAN2A1, MBLAC2, MCM7, METTL1, MGLL, MLH1, MME, MPHOSPH10, MRPL11, MRPL12, MRPL13, MRPL14, MRPL15, MRPL17, MRPL18, MRPL20, MRPL23, MRPL4, MRPL41, MRPL44, MRPL45, MRPL48, MRPL49, MRPS16, MRPS17, MRPS18A, MRPS23, MRPS28, MRPS35, MTHFD1L, MTHFD2, MTM1, MYBBP1A, MYEF2, MYLK, MYO6, NANS, NCAPG, NDUFA6, NDUFAF2, NEDD4, NELFCD, NGDN, NIBAN1, NIFK, NLE1, NOC2L, NOC3L, NOL11, NOL6, NOLC1, NOP14, NSUN2, NSUN5, NUP210, NUP35, NUP54, ORC5, OSBPL3, OSGEPL1, PAFAH1B3, PAIP1, PAWR, PCBP2, PCK2, PDCD11, PDCD5, PDE4DIP, PFDN2, PGRMC2, PHF10, PHGDH, PISD, PLCB4, PM20D2, PNP, POLA1, POLB, POLR1D, POLR1G, PPME1, PPP1CB, PPP1R13L, PPP6R3, PRCP, PRKAB1, PRPF38A, PSAT1, PSME4, PSPH, PTER, PUM3, PUS7, PYCR1, RBM27, RBM28, RBM34, RCL1, RMND1, RND3, RNMT, RPF2, RPL38, RPS15, RPTOR, RRP1, RRP12, RRP15, RRP1B, RSL1D1, SCO1, SDAD1, SEC24B, SET, SF1, SH2D5, SIPA1L3, SKA3, SLC1A5, SLC38A1, SLC3A2, SLC4A1AP, SLC7A11, SMARCC1, SMARCE1, SMS, SNRPF, SNX8, SRPK1, SRSF5, STARD13, STK24, STK39, STRIP1, SURF6, TAMM41, TARS2, TBC1D2B, TCOF1, TERF2, TEX10, THOC3, TIMM44, TMEM126A, TMEM186, TMEM33, TOR1AIP2, TPD52, TPX2, TRAM1, TRAM2, TRAP1, TRMT5, TRMT61A, TTC9C, UAP1, UBLCP1, UMPS, URB2, UTP11, UTP6, WDR36, WDR43, WDR77, WRNIP1, WWC1, YBX3, ZC3H18, ZC3H4, ZFP91, ZNF598, ZNF622

Column: 44321_2025_278_MOESM24_ESM.xlsx-Sheet1-Unnamed_2
Genes (1637): A3GALT2, A4GALT, AACS, AADAT, AANAT, AASDHPPT, AASS, ABAT, ABHD14A-ACY1, ABO, ACAA1, ACAA2, ACACA, ACACB, ACAD8, ACADL, ACADM, ACADS, ACADSB, ACADVL, ACAT1, ACAT2, ACER1, ACER2, ACER3, ACHE, ACLY, ACMSD, ACO1, ACO2, ACOT1, ACOT12, ACOT2, ACOT4, ACOT7, ACOT8, ACOX1, ACOX2, ACOX3, ACP1, ACP2, ACP5, ACSBG1, ACSBG2, ACSF3, ACSL1, ACSL3, ACSL4, ACSL5, ACSL6, ACSM1, ACSM2A, ACSM2B, ACSM3, ACSM4, ACSM5, ACSM6, ACSS1, ACSS2, ACSS3, ACY1, ACYP1, ACYP2, ADA, ADA2, ADCY1, ADCY10, ADCY2, ADCY3, ADCY4, ADCY5, ADCY6, ADCY7, ADCY8, ADCY9, ADH1A, ADH1B, ADH1C, ADH4, ADH5, ADH6, ADH7, ADI1, ADK, ADO, ADPGK, ADPRM, ADSL, ADSS1, ADSS2, AFMID, AGA, AGK, AGL, AGMAT, AGPAT1, AGPAT2, AGPAT3, AGPAT4, AGPAT5, AGPS, AGXT, AGXT2, AHCY, AHCYL1, AHCYL2, AK1, AK2, AK3, AK4, AK5, AK6, AK7, AK8, AK9, AKR1A1, AKR1B1, AKR1B10, AKR1C1, AKR1C2, AKR1C3, AKR1C4, AKR1D1, ALAD, ALAS1, ALAS2, ALDH1A1, ALDH1A2, ALDH1A3, ALDH1B1, ALDH1L1, ALDH1L2, ALDH2, ALDH3A1, ALDH3A2, ALDH3B1, ALDH3B2, ALDH4A1, ALDH5A1, ALDH6A1, ALDH7A1, ALDH8A1, ALDH9A1, ALDOA, ALDOB, ALDOC, ALG1, ALG10, ALG10B, ALG11, ALG12, ALG13, ALG14, ALG2, ALG3, ALG5, ALG6, ALG8, ALG9, ALLC, ALOX12, ALOX12B, ALOX15, ALOX15B, ALOX5, ALPG, ALPI, ALPL, ALPP, AMACR, AMD1, AMDHD1, AMDHD2, AMPD1, AMPD2, AMPD3, AMT, AMY1A, AMY1B, AMY1C, AMY2A, AMY2B, ANPEP, AOC1, AOC2, AOC3, AOX1, APIP, APRT, ARG1, ARG2, ARSA, ARSB, ASAH1, ASAH2, ASH1L, ASL, ASMT, ASNS, ASPA, ASPDH, ASPNAT, ASRGL1, ASS1, ATIC, ATP12A, ATP4A, ATP4B, ATP5F1A, ATP5F1B, ATP5F1C, ATP5F1D, ATP5F1E, ATP5MC1, ATP5MC2, ATP5MC3, ATP5ME, ATP5MF, ATP5MG, ATP5PB, ATP5PD, ATP5PF, ATP5PO, ATP6AP1, ATP6V0A1, ATP6V0A2, ATP6V0A4, ATP6V0B, ATP6V0C, ATP6V0D1, ATP6V0D2, ATP6V0E1, ATP6V0E2, ATP6V1A, ATP6V1B1, ATP6V1B2, ATP6V1C1, ATP6V1C2, ATP6V1D, ATP6V1E1, ATP6V1E2, ATP6V1F, ATP6V1G1, ATP6V1G2, ATP6V1G3, ATP6V1H, AUH, AWAT2, AZIN2, B3GALNT1, B3GALNT2, B3GALT1, B3GALT2, B3GALT4, B3GALT5, B3GALT6, B3GAT1, B3GAT2, B3GAT3, B3GLCT, B3GNT2, B3GNT3, B3GNT4, B3GNT5, B3GNT6, B3GNT7, B4GALNT1, B4GALNT3, B4GALNT4, B4GALT1, B4GALT2, B4GALT3, B4GALT4, B4GALT5, B4GALT6, B4GALT7, B4GAT1, BAAT, BBOX1, BCAT1, BCAT2, BCKDHA, BCKDHB, BCO1, BDH1, BDH2, BHMT, BHMT2, BLVRA, BLVRB, BPGM, BPNT1, BPNT2, BST1, BTD, C1GALT1, C1GALT1C1, C1GALT1C1L, CA1, CA12, CA13, CA14, CA2, CA3, CA4, CA5A, CA5B, CA6, CA7, CA8, CA9, CAD, CAMKMT, CANT1, CARNMT1, CARNS1, CAT, CBR1, CBR3, CBR4, CBS, CD38, CDA, CDIPT, CDO1, CDS1, CDS2, CEL, CEPT1, CERK, CERS1, CERS2, CERS3, CERS4, CERS5, CERS6, CES1, CES2, CH25H, CHAC1, CHAC2, CHAT, CHDH, CHIA, CHIT1, CHKA, CHKB, CHPF, CHPF2, CHPT1, CHST1, CHST10, CHST11, CHST12, CHST13, CHST14, CHST15, CHST2, CHST3, CHST4, CHST6, CHST7, CHST8, CHST9, CHSY1, CHSY3, CKB, CKM, CKMT1A, CKMT1B, CKMT2, CMAS, CMPK1, CMPK2, CNDP1, CNDP2, COASY, COLGALT1, COLGALT2, COMT, COQ2, COQ3, COQ5, COQ6, COQ7, COX10, COX11, COX15, COX17, COX4I1, COX4I2, COX5A, COX5B, COX6A1, COX6A2, COX6B1, COX6B2, COX6C, COX7A1, COX7A2, COX7A2L, COX7B, COX7B2, COX7C, COX8A, COX8C, COXFA4, COXFA4L2, CP, CPOX, CPS1, CPT1A, CPT1B, CPT1C, CPT2, CRLS1, CRPPA, CRYL1, CS, CSAD, CSGALNACT1, CSGALNACT2, CTH, CTPS1, CTPS2, CYB5R1, CYB5R2, CYB5R3, CYB5R4, CYB5R5, CYC1, CYCS, CYP11A1, CYP11B1, CYP11B2, CYP17A1, CYP19A1, CYP1A1, CYP1A2, CYP1B1, CYP21A2, CYP24A1, CYP26A1, CYP26B1, CYP26C1, CYP27A1, CYP27B1, CYP27C1, CYP2A13, CYP2A6, CYP2A7, CYP2B6, CYP2C18, CYP2C19, CYP2C8, CYP2C9, CYP2D6, CYP2E1, CYP2F1, CYP2J2, CYP2R1, CYP2S1, CYP2U1, CYP2W1, CYP39A1, CYP3A4, CYP3A5, CYP3A7, CYP3A7-CYP3A51P, CYP46A1, CYP4F2, CYP4F3, CYP4F8, CYP51A1, CYP7A1, CYP7B1, CYP8B1, DAD1, DAO, DBH, DBT, DCK, DCT, DCTD, DCTPP1, DCXR, DDC, DDO, DDOST, DEGS1, DEGS2, DERA, DGAT1, DGAT2, DGKA, DGKB, DGKD, DGKE, DGKG, DGKH, DGKI, DGKK, DGKQ, DGKZ, DGLUCY, DGUOK, DHCR24, DHCR7, DHDDS, DHDH, DHFR, DHFR2, DHODH, DHRS11, DHRS3, DHRS4, DHRS4L2, DHRS9, DHTKD1, DLAT, DLD, DLST, DMGDH, DNMT1, DNMT3A, DNMT3B, DOLK, DOLPP1, DOT1L, DPAGT1, DPM1, DPM2, DPM3, DPYD, DPYS, DSE, DTYMK, DUT, EARS2, EBP, ECHDC1, ECHS1, ECI1, ECI2, EHHADH, EHMT1, EHMT2, ELOVL1, ELOVL2, ELOVL3, ELOVL4, ELOVL5, ELOVL6, ELOVL7, ENGASE, ENO1, ENO2, ENO3, ENO4, ENOPH1, ENOSF1, ENPP1, ENPP2, ENPP3, ENPP4, ENPP6, ENPP7, ENTPD1, ENTPD2, ENTPD3, ENTPD4, ENTPD5, ENTPD6, ENTPD8, EOGT, EPHX1, EPHX2, EPRS1, ETHE1, ETNK1, ETNK2, ETNPPL, EXT1, EXT2, EXTL1, EXTL2, EXTL3, EZH1, EZH2, FADS1, FADS2, FAH, FAHD1, FASN, FBP1, FBP2, FCSK, FDFT1, FDPS, FECH, FH, FHIT, FIG4, FKRP, FKTN, FLAD1, FNTA, FNTB, FOLH1, FPGS, FPGT, FTCD, FUCA1, FUCA2, FUT1, FUT2, FUT3, FUT4, FUT5, FUT6, FUT7, FUT8, FUT9, FXN, G6PC1, G6PC2, G6PC3, G6PD, GAA, GAD1, GAD2, GADL1, GAL3ST1, GALC, GALE, GALK1, GALK2, GALM, GALNS, GALNT1, GALNT10, GALNT11, GALNT12, GALNT13, GALNT14, GALNT15, GALNT16, GALNT17, GALNT18, GALNT2, GALNT3, GALNT4, GALNT5, GALNT6, GALNT7, GALNT8, GALNT9, GALNTL5, GALNTL6, GALT, GAMT, GANAB, GANC, GAPDH, GAPDHS, GART, GATM, GBA1, GBA2, GBA3, GBE1, GBGT1, GCAT, GCDH, GCH1, GCK, GCLC, GCLM, GCNT1, GCNT2, GCNT3, GCNT4, GCSH, GDA, GDPD1, GDPD3, GFPT1, GFPT2, GFUS, GGCT, GGCX, GGH, GGPS1, GGT1, GGT5, GGT6, GGT7, GK, GK2, GLA, GLB1, GLCE, GLDC, GLO1, GLS, GLS2, GLUD1, GLUD2, GLUL, GLYAT, GLYCTK, GMDS, GMPPA, GMPPB, GMPR, GMPR2, GMPS, GNE, GNMT, GNPAT, GNPDA1, GNPDA2, GNPNAT1, GNS, GOT1, GOT1L1, GOT2, GPAA1, GPAM, GPAT2, GPAT3, GPAT4, GPCPD1, GPD1, GPD1L, GPD2, GPHN, GPI, GPLD1, GPT, GPT2, GPX1, GPX2, GPX3, GPX4, GPX5, GPX6, GPX7, GPX8, GRHPR, GSR, GSS, GSTA1, GSTA2, GSTA3, GSTA4, GSTA5, GSTK1, GSTM1, GSTM2, GSTM3, GSTM4, GSTM5, GSTO1, GSTO2, GSTP1, GSTT1, GSTT2, GSTT2B, GSTZ1, GUCY1A1, GUCY1A2, GUCY1B1, GUCY2C, GUCY2D, GUCY2F, GUK1, GUSB, GXYLT1, GXYLT2, GYG1, GYG2, GYS1, GYS2, H6PD, HAAO, HACD1, HACD2, HACD3, HACD4, HADH, HADHA, HADHB, HAGH, HAL, HAO1, HAO2, HCCS, HDC, HDDC3, HEPH, HEPHL1, HEXA, HEXB, HEXD, HGD, HGSNAT, HIBADH, HIBCH, HK1, HK2, HK3, HKDC1, HLCS, HMBS, HMGCL, HMGCLL1, HMGCR, HMGCS1, HMGCS2, HMOX1, HMOX2, HNMT, HOGA1, HPD, HPGDS, HPRT1, HPSE, HPSE2, HS2ST1, HS3ST1, HS3ST2, HS3ST3A1, HS3ST3B1, HS3ST5, HS6ST1, HS6ST2, HS6ST3, HSD11B1, HSD11B1L, HSD11B2, HSD17B1, HSD17B10, HSD17B12, HSD17B2, HSD17B3, HSD17B4, HSD17B6, HSD17B7, HSD17B8, HSD3B1, HSD3B2, HSD3B7, HTD2, HYAL1, HYAL2, HYAL3, HYAL4, HYI, HYKK, ICMT, IDH1, IDH2, IDH3A, IDH3B, IDH3G, IDI1, IDI2, IDNK, IDO1, IDO2, IDS, IDUA, IL4I1, IMPA1, IMPA2, IMPDH1, IMPDH2, INMT, INPP1, INPP4A, INPP4B, INPP5A, INPP5B, INPP5D, INPP5E, INPP5F, INPP5J, INPP5K, INPPL1, IPMK, IPPK, ISYNA1, ITPA, ITPK1, ITPKA, ITPKB, ITPKC, IVD, JMJD7-PLA2G4B, KDSR, KHK, KL, KMO, KMT2A, KMT2B, KMT2C, KMT2D, KMT2E, KMT5A, KMT5B, KMT5C, KYAT1, KYAT3, KYNU, L2HGDH, LALBA, LANCL1, LAP3, LARGE1, LARGE2, LBR, LCAT, LCLAT1, LCT, LDHA, LDHAL6A, LDHAL6B, LDHB, LDHC, LDHD, LFNG, LHPP, LIAS, LIPA, LIPC, LIPF, LIPG, LIPT1, LIPT2, LPCAT1, LPCAT2, LPCAT3, LPCAT4, LPGAT1, LPIN1, LPIN2, LPIN3, LPL, LRAT, LRTOMT, LSS, LTA4H, LTC4S, LYPLA1, LYPLA2, MAN1A1, MAN1A2, MAN1B1, MAN1C1, MAN2A1, MAN2A2, MAN2B1, MAN2B2, MAN2C1, MANBA, MAOA, MAOB, MARS1, MARS2, MAT1A, MAT2A, MAT2B, MBOAT1, MBOAT2, MBOAT7, MCAT, MCCC1, MCCC2, MCEE, MDH1, MDH2, ME1, ME2, ME3, MECOM, MECR, MFNG, MGAM, MGAM2, MGAT1, MGAT2, MGAT3, MGAT4A, MGAT4B, MGAT4C, MGAT4D, MGAT5, MGAT5B, MGLL, MGST1, MGST2, MGST3, MIF, MINPP1, MIOX, MLYCD, MMAB, MMUT, MOCOS, MOCS1, MOCS2, MOGAT1, MOGAT2, MOGAT3, MOGS, MPI, MPO, MPPE1, MPST, MRI1, MSMO1, MT-ATP6, MT-ATP8, MT-CO1, MT-CO2, MT-CO3, MT-CYB, MT-ND1, MT-ND2, MT-ND3, MT-ND4, MT-ND4L, MT-ND5, MT-ND6, MTAP, MTFMT, MTHFD1, MTHFD1L, MTHFD2, MTHFD2L, MTHFR, MTHFS, MTM1, MTMR1, MTMR14, MTMR2, MTMR3, MTMR4, MTMR6, MTMR7, MTMR8, MTR, MVD, MVK, NADK, NADK2, NADSYN1, NAGA, NAGK, NAGLU, NAGS, NAMPT, NANP, NANS, NAPRT, NAT1, NAT2, NAT8, NDST1, NDST2, NDST3, NDST4, NDUFA1, NDUFA10, NDUFA11, NDUFA12, NDUFA13, NDUFA2, NDUFA3, NDUFA5, NDUFA6, NDUFA7, NDUFA8, NDUFA9, NDUFAB1, NDUFB1, NDUFB10, NDUFB11, NDUFB2, NDUFB3, NDUFB4, NDUFB5, NDUFB6, NDUFB7, NDUFB8, NDUFB9, NDUFC1, NDUFC2, NDUFC2-KCTD14, NDUFS1, NDUFS2, NDUFS3, NDUFS4, NDUFS5, NDUFS6, NDUFS7, NDUFS8, NDUFV1, NDUFV2, NDUFV3, NEU1, NEU2, NEU3, NEU4, NFS1, NIT2, NME1, NME1-NME2, NME2, NME3, NME4, NME6, NME7, NMNAT1, NMNAT2, NMNAT3, NMRK1, NMRK2, NNMT, NNT, NOS1, NOS2, NOS3, NPL, NPR1, NPR2, NQO1, NSD1, NSD2, NSD3, NSDHL, NT5C, NT5C1A, NT5C1B, NT5C1B-RDH14, NT5C2, NT5C3A, NT5C3B, NT5E, NT5M, NTPCR, NUDT12, NUDT16, NUDT2, NUDT5, NUDT9, NUS1, OAT, OCRL, ODC1, OGDH, OGDHL, OGT, OLAH, OPLAH, OTC, OXCT1, OXCT2, OXSM, PAFAH1B1, PAFAH1B2, PAFAH1B3, PAFAH2, PAH, PAICS, PANK1, PANK2, PANK3, PAPSS1, PAPSS2, PC, PCBD1, PCBD2, PCCA, PCCB, PCK1, PCK2, PCYOX1, PCYT1A, PCYT1B, PCYT2, PDE10A, PDE11A, PDE1A, PDE1B, PDE1C, PDE2A, PDE3A, PDE3B, PDE4A, PDE4B, PDE4C, PDE4D, PDE5A, PDE6A, PDE6B, PDE6C, PDE6D, PDE6G, PDE6H, PDE7A, PDE7B, PDE8A, PDE8B, PDE9A, PDHA1, PDHA2, PDHB, PDSS1, PDSS2, PDXK, PDXP, PEDS1, PEDS1-UBE2V1, PEMT, PFAS, PFKFB1, PFKFB2, PFKFB3, PFKFB4, PFKL, PFKM, PFKP, PGAM1, PGAM2, PGAM4, PGAP1, PGD, PGK1, PGK2, PGLS, PGM1, PGM2, PGM2L1, PGM3, PGP, PGS1, PHGDH, PHOSPHO1, PHOSPHO2, PHYKPL, PI4K2A, PI4K2B, PI4KA, PI4KB, PIGA, PIGB, PIGC, PIGF, PIGG, PIGH, PIGK, PIGL, PIGM, PIGN, PIGO, PIGP, PIGQ, PIGS, PIGT, PIGU, PIGV, PIGW, PIGX, PIGY, PIGZ, PIK3C2A, PIK3C2B, PIK3C2G, PIK3C3, PIK3CA, PIK3CB, PIK3CD, PIK3CG, PIKFYVE, PIP4K2A, PIP4K2B, PIP4K2C, PIP5K1A, PIP5K1B, PIP5K1C, PIP5KL1, PIPOX, PISD, PKLR, PKM, PLA1A, PLA2G10, PLA2G12A, PLA2G12B, PLA2G15, PLA2G1B, PLA2G2A, PLA2G2C, PLA2G2D, PLA2G2E, PLA2G2F, PLA2G3, PLA2G4A, PLA2G4B, PLA2G4C, PLA2G4D, PLA2G4E, PLA2G4F, PLA2G5, PLA2G6, PLA2G7, PLAAT3, PLB1, PLCB1, PLCB2, PLCB3, PLCB4, PLCD1, PLCD3, PLCD4, PLCE1, PLCG1, PLCG2, PLCH1, PLCH2, PLCZ1, PLD1, PLD2, PLD3, PLD4, PLOD1, PLOD2, PLOD3, PLPP1, PLPP2, PLPP3, PLPP4, PLPP5, PMM1, PMM2, PMVK, PNLIP, PNLIPRP1, PNLIPRP2, PNLIPRP3, PNMT, PNP, PNPLA2, PNPLA3, PNPLA4, PNPLA6, PNPLA7, PNPO, POC1B-GALNT4, POFUT1, POFUT2, POGLUT1, POMGNT1, POMGNT2, POMK, POMT1, POMT2, PPA1, PPA2, PPAT, PPCDC, PPCS, PPOX, PPT1, PPT2, PRDM16, PRDM2, PRDM6, PRDM7, PRDM9, PRDX6, PRODH, PRPS1, PRPS1L1, PRPS2, PRUNE1, PRXL2B, PSAP, PSAPL1, PSAT1, PSPH, PSTK, PTDSS1, PTDSS2, PTEN, PTGDS, PTGES, PTGES2, PTGES3, PTGIS, PTGS1, PTGS2, PTS, PYCR1, PYCR2, PYCR3, PYGB, PYGL, PYGM, QDPR, QPRT, RBKS, RCE1, RDH10, RDH11, RDH12, RDH13, RDH16, RDH5, RDH8, RENBP, RETSAT, RFK, RFNG, RGN, RIMKLA, RIMKLB, RPE, RPE65, RPEL1, RPIA, RPN1, RPN2, RRM1, RRM2, RRM2B, RXYLT1, SACM1L, SARDH, SAT1, SAT2, SC5D, SCD, SCD5, SCLY, SCP2, SDHA, SDHB, SDHC, SDHD, SDR16C5, SDS, SDSL, SELENBP1, SELENOI, SEPHS1, SEPHS2, SEPSECS, SETD1A, SETD1B, SETD2, SETD7, SETDB1, SETDB2, SETMAR, SGMS1, SGMS2, SGPL1, SGPP1, SGPP2, SGSH, SHMT1, SHMT2, SI, SIRT1, SIRT2, SIRT3, SIRT4, SIRT5, SIRT6, SIRT7, SLC27A5, SLC33A1, SMOX, SMPD1, SMPD2, SMPD3, SMPD4, SMS, SMYD1, SMYD2, SMYD3, SOAT1, SOAT2, SORD, SPAM1, SPHK1, SPHK2, SPR, SPTLC1, SPTLC2, SPTLC3, SQLE, SQOR, SRD5A1, SRD5A2, SRD5A3, SRM, SRR, ST20-MTHFS, ST3GAL1, ST3GAL2, ST3GAL3, ST3GAL4, ST3GAL5, ST3GAL6, ST6GAL1, ST6GAL2, ST6GALNAC1, ST6GALNAC2, ST6GALNAC3, ST6GALNAC4, ST6GALNAC5, ST6GALNAC6, ST8SIA1, ST8SIA5, STS, STT3A, STT3B, SUCLA2, SUCLG1, SUCLG2, SULT1E1, SULT2A1, SULT2B1, SUOX, SUV39H1, SUV39H2, SYNJ1, SYNJ2, TAFAZZIN, TALDO1, TAT, TBXAS1, TCIRG1, TDO2, TECR, TH, THEM4, THEM5, THTPA, TIGAR, TK1, TK2, TKFC, TKT, TKTL1, TKTL2, TM7SF2, TMEM86B, TMLHE, TPH1, TPH2, TPI1, TPK1, TPMT, TPO, TREH, TST, TUSC3, TXNDC12, TXNRD1, TXNRD2, TXNRD3, TYMP, TYMS, TYR, TYRP1, UAP1, UAP1L1, UCK1, UCK2, UCKL1, UGCG, UGDH, UGP2, UGT1A1, UGT1A10, UGT1A3, UGT1A4, UGT1A5, UGT1A6, UGT1A7, UGT1A8, UGT1A9, UGT2A1, UGT2A2, UGT2A3, UGT2B10, UGT2B11, UGT2B15, UGT2B17, UGT2B28, UGT2B4, UGT2B7, UGT8, UMPS, UPB1, UPP1, UPP2, UQCR10, UQCR11, UQCRB, UQCRC1, UQCRC2, UQCRFS1, UQCRH, UQCRHL, UQCRQ, URAD, UROC1, UROD, UROS, UST, UXS1, VKORC1, VKORC1L1, VNN1, VNN2, XDH, XXYLT1, XYLB, XYLT1, XYLT2, ZMPSTE24
